Paper: PMC10551170
Source: Rummagene, which extracts columns of genes from supplementary tables. Genes are given as human symbols even where the study used another organism, and not in the table's order.

Column: DataSheet_1.docx-0-Gene_Symbol
Caption: blood (n=444) and lower expression in brain tissue (n=1152) than in other tissues ( **Figure S1**)  Click here for additional data file
Genes (290): ABHD15, ACTB, ADA2, ADAM9, ADAP2, ADPGK, ADPRH, AGTRAP, ALOX5, ALOX5AP, ALPK1, ANXA2, ANXA4, APOBEC3D, APOBEC3F, APOBEC3G, ARHGAP15, ARHGAP18, ARHGAP25, ARHGAP9, ARHGDIB, ARL11, ARPC1B, ARPC2, ATP6V0E1, B2M, B3GNT5, BACE2, BRI3, C16orf54, C1R, C1RL, C5orf15, CACNA2D4, CALD1, CALHM2, CAPG, CAPZA1, CARD16, CASP1, CASP4, CASP6, CASP8, CAST, CAVIN1, CD151, CD164, CD276, CD300C, CD300LF, CD4, CD53, CD58, CD63, CD68, CD74, CD86, CFI, CHPF2, CLDN23, CLIC1, CMTM3, CMTM6, CNPY4, COLGALT1, COPZ2, CPQ, CPVL, CROT, CRTAP, CSTA, CTBS, CTSA, CTSB, CTSC, CTSS, CTSZ, CXCL16, CYB561A3, CYBA, CYBB, CYP2S1, DAP, DDB2, DENND2D, DOK1, DOK3, DPYD, EDEM2, EFEMP2, ELF4, ELK3, EMP3, ENTPD1, FAH, FAM114A1, FBXO22, FCER1G, FCGR2A, FCGR3A, FCGRT, FERMT3, FGL2, FHL3, FNDC3B, FUCA2, GAL3ST4, GALM, GALNT2, GAPT, GIMAP2, GLB1, GLIPR1, GLMP, GPR141, GPR65, GPSM3, GPX8, GRN, GSTK1, GUSB, HAVCR2, HEXA, HEXB, HFE, HLA-DMA, HLA-DMB, HLA-DPA1, HLA-DPB1, HLA-DRA, HLA-DRB1, HSD3B7, ICAM3, IFI30, IFNGR2, IKBIP, IKBKE, IL10RB, IL13RA1, IQGAP1, ITGB1, ITGB2, KDELR2, LAIR1, LAP3, LAPTM5, LAT2, LCP2, LCTL, LGALS1, LGALS3BP, LHFPL2, LILRB2, LIMS1, LMAN2, LOXL3, LPAR6, LPXN, LRRC25, LSP1, LY75, LY96, LYN, MBD2, MCUB, MFSD1, MGAT1, MGST2, MILR1, MMAA, MOB1A, MR1, MRC2, MSN, MSR1, MYD88, MYL12A, MYOF, NAGA, NAT1, NCF1, NCF2, NECTIN2, NMI, NPC2, OLFML3, ORMDL2, OSCAR, OSMR, P2RX4, PARP9, PCED1B, PDCD1LG2, PDIA3, PDIA4, PDIA6, PFN1, PIGT, PLBD1, PLSCR1, POGLUT3, PPIC, PPP1R18, PSMC2, PTPN12, PTPN22, PTPN6, PYCARD, PYGL, RAB27A, RAC2, RAP2B, RBM47, RBMS1, RER1, REXO2, RGS19, RHOH, RIPK1, RNASE6, RNF135, RPS6KA1, RUNX1, S100A11, SASH3, SCIMP, SEC24D, SELENON, SERPINA1, SERPINB1, SERPING1, SH2B3, SH3BGRL3, SH3GLB1, SHISA5, SLC10A3, SLC15A3, SLC2A10, SLC2A9, SLC39A1, SLC43A3, SLC66A3, SLC7A7, SNX20, SOAT1, SP100, SP140L, SPATS2L, SPI1, SPPL2A, SQOR, SRPX2, SSR3, STEAP3, SUMF1, SWAP70, SYDE1, TAGLN2, TFEC, TGFB1, TGFBR2, TICAM2, TLR1, TMED9, TMEM106A, TMEM109, TMEM154, TMEM35B, TMSB4X, TNFRSF1A, TNFSF8, TRAM1, TRIM21, TRIM34, TRIM38, TRIM6, TRIP6, TSPO, TUBA1C, TWF2, TYROBP, UBE2F, UNC93B1, VAMP5, VAMP8, VASP, VIM, ZDHHC12, ZNF217, ZNRF2
